Source: Rummagene, which extracts columns of genes from supplementary tables. Genes are given as human symbols even where the study used another organism, and not in the table's order.

Genes (58): ACACB ACOX1 ACTB ADIPOQ AKT2 AZGP1 CCL2 CD24 CD36 CEBPA CRTC3 DLK1 FABP4 FASN FOXO1 HK2 IGF1 IGF2 IKBKB IL6 INSR IRS1 LEP LIPE LPL MAP2K1 MAPK3 MAPK8 NCOA1 NRF1 PCK1 PDE3B PIK3CA PIK3R1 PPARG PPARGC1A PRKAA1 PRKAA2 PRKAG2 PRKCI PRKCZ PTPN1 RETN RHOQ RPL13A SERPINE1 SHC3 SLC27A2 SLC2A1 SLC2A4 SLPI SOCS3 SORBS1 SREBF1 TBP TNF TP53 UCP2
Column: supp_dkw301_dkw301supp.xlsx-Table_1-Unnamed_1; supp_dkw301_dkw301supp.xlsx-Table_2-Table_S2_Primer_Sequences
Caption: Supplementary Data

Genes (55): ACACB ACOX1 ADIPOQ AKT2 AZGP1 CCL2 CD24 CD36 CEBPA CRTC3 DLK1 FABP4 FASN FOXO1 HK2 IGF1 IGF2 IKBKB IL6 INSR IRS1 LEP LIPE LPL MAP2K1 MAPK3 MAPK8 NCOA1 NRF1 PCK1 PDE3B PIK3CA PIK3R1 PPARG PPARGC1A PRKAA1 PRKAA2 PRKAG2 PRKCI PRKCZ PTPN1 RETN RHOQ SERPINE1 SHC3 SLC27A2 SLC2A1 SLC2A4 SLPI SOCS3 SORBS1 SREBF1 TNF TP53 UCP2
Column: supp_dkw301_dkw301supp.xlsx-Table_3-Unnamed_1
Caption: Supplementary Data

Paper: PMC5079304
